Paper: PMC5850143
Gene lists read by software from the paper's tables and supplementary files (Rummagene). Names were converted to human gene symbols, whatever the organism studied; row order is not kept.

Column: JAH3-7-e006642.nxml--Gene_Symbol
Caption: As illustrated in Figure 1B, 31 circRNAs were specifically dysregulated (2**4**)  Dysregulated circRNAs in Patients With PoAF Compared to Who Did Not Develop AfGPR137BSIAEZNF646CAPRIN1FAM120BTPT1CACNA1CTADA2ARPL11MTO1RPS17LEEF1A1TRAPPC4LYSTIFI30R3HDM1NONOTMSB10RHOAUBA52EIF2S2NHSCARHSP1MYH9SNX29FAM120ACNKSR3
Genes (27): MYH9, TRAPPC4, MTO1, GPR137B, CNKSR3, IFI30, EIF2S2, RPS17, LYST, NHS, CARHSP1, RPL11, TPT1, UBA52, CACNA1C, FAM120B, R3HDM1, RHOA, ZNF646, TMSB10, NONO, EEF1A1, TADA2A, SIAE, SNX29, FAM120A, CAPRIN1
